Paper: PMC9237412
Source: Rummagene, which extracts columns of genes from supplementary tables. Genes are given as human symbols even where the study used another organism, and not in the table's order.

Column: Table2.DOC-0-Gene_ID
Caption: Click here for additional data file
Genes (14): APC, PIK3CA, FAT4, SYNE1, TP53, DNAH5, SMAD4, USH2A, PCLO, KRAS, RYR2, MUC16, ZFHX4, TTN
